Paper: PMC4091986
Gene lists read by software from the paper's tables and supplementary files (Rummagene). Names were converted to human gene symbols, whatever the organism studied; row order is not kept.

Column: emss-56827.nxml--Genes_within
Caption: the initial 31 genetic regions as the most strongly associated with response to MTX (**Table 3**)  Summary of most highly associated Phase II results (including imputed genotypes#). The total number of SNPs associated at P<1×10−5 and the most associated SNP for each analysis are listed (including the best result for core set variables also associated in this region that are P<1×10−4) for each of the 14 Phase II regions that contain at least one association at P<1×10−5. Region numbers are carried over from Phase I analysis (Table 2). Region coordinates based on the NCBI37 assembly. N indicates number of successfully genotyped samples at each SNPLMX1A, PBX1CDH6CFTR, CTTNBP2CSMD1SNX16PVT1, ADCY8ZMIZ1ANGPTL5,KIAA1377ANKS1B, ANO4,ARL1, SPICCMKLR1GABRB3TGIF1CYTH4CACNA1I
Genes (9): CACNA1I CDH6 CMKLR1 CSMD1 CYTH4 GABRB3 SNX16 TGIF1 ZMIZ1
